Paper: PMC10644475
Source: Rummagene, which extracts columns of genes from supplementary tables. Genes are given as human symbols even where the study used another organism, and not in the table's order.

Column: fimmu-14-1229703.nxml--Unnamed_1; fimmu-14-1229703.nxml--Proteins
Caption: for liquid simulations (OPLS-AA) force field and the GBSA continuum solvent are presented in **Table 2**  MM/GBSA values for protein models with P5CLUHCYP51A1GLUD1LSSP4HBPITRM1
Genes (6): CYP51A1, GLUD1, P4HB, CLUH, LSS, PITRM1
